Paper: PMC12347209
Gene lists read by software from the paper's tables and supplementary files (Rummagene). Names were converted to human gene symbols, whatever the organism studied; row order is not kept.

Column: ijms-26-07463.nxml-Table_1-Genes; ijms-26-07463.nxml-Table_2-Gene; ijms-26-07463.nxml-Table_3-Gene; ijms-26-07463.nxml-Table_4-Gene
Genes (11): CASP6 CASP5 CASP14 CASP10 CASP4 CASP7 CASP1 CASP2 CASP3 CASP8 CASP9
